Source: Rummagene, which extracts columns of genes from supplementary tables. Genes are given as human symbols even where the study used another organism, and not in the table's order.

Genes (70): ADA, ARTN, AXIN1, CCL11, CCL13, CCL19, CCL2, CCL20, CCL23, CCL25, CCL28, CCL4, CCL7, CCL8, CD244, CD274, CD40, CD5, CD6, CDCP1, CSF1, CST5, CX3CL1, CXCL1, CXCL10, CXCL11, CXCL5, CXCL6, CXCL9, DNER, FGF19, HGF, IFNG, IL10, IL10RB, IL12B, IL13, IL17A, IL17C, IL18, IL2, IL20RA, IL22RA1, IL2RB, IL4, IL5, IL6, IL7, KITLG, LIF, LIFR, LTA, MMP10, NGF, NRTN, NTF3, OSM, S100A12, SIRT2, SLAMF1, SULT1A1, TGFA, TNF, TNFRSF11B, TNFRSF9, TNFSF10, TNFSF11, TNFSF12, TNFSF14, TSLP
Column: 12672_2025_3810_MOESM2_ESM.xlsx-Supplementary_Table_S1-Unnamed_2

Paper: PMC12569330
